Paper: PMC13602225 (part 11 of 14)
Source: Rummagene, which extracts columns of genes from supplementary tables. Genes are given as human symbols even where the study used another organism, and not in the table's order.

Column: mmc7.xlsx-Sheet1-Table_25_EC_cells_2_MDA5627_-_24_h_control_vs_IFNα
Genes (127): ACTG1 ADAR ADCY2 AGRN APOL2 APOL6 ATP5IF1 B2M BLTP2 BST2 BTN3A2 C1QL1 CASP7 CBX6 CDK18 CIRBP CMPK2 CMTR1 CNP DDX60 DDX60L DTX3L EEF2 EIF2AK2 EPSTI1 FARP1 GRINA HELZ2 HERC5 HERC6 HNRNPUL1 IFI16 IFI27 IFI30 IFI35 IFI44 IFI44L IFI6 IFIH1 IFIT1 IFIT3 IFIT5 IFITM3 IRAK1 IRF7 IRF9 ISG15 ISG20 LAP3 LGALS3BP LGMN LRP11 LY6E MAPK3 MARCKSL1 MDK MGLL MOV10 MX1 MX2 MYD88 NAPA NLRC5 NT5DC2 OAS1 OAS3 OGFR PARP10 PARP12 PARP14 PARP9 PCMTD1 PLAAT4 PLSCR1 PML PNRC1 PPIB PPM1K PPP1R9B PRAF2 PRKD2 PSMB8 PSMB9 PSME1 PTPRF RCAN2 RIGI RNF213 RSAD2 RUNDC3A SAMD9 SAMHD1 SERPING1 SERTM2 SHFL SHISA5 SLFN5 SMIM32 SP100 SP110 SPATS2L SRP9 SST STAT1 STAT2 TAP1 TAP2 TDRD7 TENT5A TIMM10 TMEM140 TMSB10 TNFSF10 TRAPPC1 TRIM14 TRIM21 TRIM25 TRIM5 TRIM56 UBA7 UBE2L6 UFC1 UNC93B1 USP18 USP25 VWA5B2 ZNFX1

Column: mmc7.xlsx-Sheet1-Table_26_EC_cells_2_MDA5627_-_48_h_control_vs_IFNα
Genes (124): ACTG1 ADAR AGRN ANKFY1 APOL2 APOL6 ATP5F1E ATP5MC2 ATP5ME ATP5MG B2M BST2 BTN3A1 BTN3A2 C1QL1 CAMK2N1 CBX6 CERK CHMP4B CIRBP CMPK2 DDX60 DDX60L DPYSL2 DTX3L EEF1G EEF2 EIF2AK2 EIF4B ENO2 EPSTI1 ERO1A FASN FBXO6 GABARAP GPX4 GRINA H3-3A HELZ2 HERC5 HERC6 HSP90AB1 IDS IFI27 IFI30 IFI35 IFI44 IFI44L IFI6 IFIH1 IFIT1 IFIT2 IFIT3 IFIT5 IRF7 IRF9 ISG15 ISG20 LAP3 LGALS3BP LY6E MAGED1 MDK MOV10 MT-ATP6 MT-CO3 MT-CYB MT-ND3 MT-ND4 MUL1 MX1 NAPA OAS1 OAS3 OGFR PARP10 PARP12 PARP14 PARP9 PLSCR1 PML PNRC1 PPM1K PRKD2 PSMB8 PSMB9 PSME1 RAB13 RAB3B RIGI RNF213 ROMO1 RSAD2 RUNDC3A SAMD9 SAMHD1 SHFL SHISA5 SLFN5 SP100 SP110 SPATS2L STAT1 STAT2 TAP1 TAP2 TAPBP TDRD7 TMEM140 TMEM62 TRIM14 TRIM21 TRIM25 TRIM34 TRIM5 TRIM56 UBA52 UBA7 UBE2L6 UNC93B1 USP18 VWA5B2 WSB2 ZNF638

Column: mmc7.xlsx-Sheet1-Table_27_EC_cells_2_MDA5627_-_24_h_control_vs_poly_I_C
Genes (26): ACTG1 ADAR BEX2 BUB3 CDK2AP1 DNAJC5 FUS GTF2F2 IDI1 ISCU JAZF1 KIF12 KRT18 MT-CO1 MT-CO2 NOL7 PROSER3 RTRAF SERF2 SERPINF2 SPCS1 SRP9 SRPRA TATDN2 TBL1X TLK2

Column: mmc7.xlsx-Sheet1-Table_28_EC_cells_2_MDA5627_-_48_h_control_vs_poly_I_C
Genes (21): AMPD2 ARL6IP4 CALM2 ENO2 GOLPH3 GRIPAP1 LENG8 MAPK3 MT-ATP6 MT-CO1 MT-CO3 MT-CYB MT-ND3 MT-ND4L MUL1 NDUFA5 PTMS TUBA1B UBL3 UQCRC1 ZNF638

Column: mmc7.xlsx-Sheet1-Table_29_EC_cells_2_MDA5627_-_24_h_control_vs_CVB3
Genes (7): ARGLU1 FUS KIF12 LENG8 RTRAF TBL1X UBE2E2

Column: mmc7.xlsx-Sheet1-Table_30_EC_cells_2_MDA5627_-_48_h_control_vs_CVB3
Genes (14): ACTB AKIRIN1 ARHGEF10L ARL6IP4 BEX3 EIF1 EIF2S3 ENO2 GRIPAP1 HSPA1B NDUFA5 REEP5 SST TUBA1B

Column: mmc7.xlsx-Sheet1-Table_31_EC_cells_3_MDA5627_-_24_h_control_vs_IFNα
Genes (462): AAMP ABAT ABHD12 ACADVL ACAP3 ACTG1 ACTR1B ADAR ADCY2 ADGRG1 AGRN AGT AHCY AHDC1 ALKBH5 AMPD2 ANKFY1 ANXA6 AP3B1 APOL2 APOL6 ARHGAP35 ARHGEF10L ARID4B ARL6IP4 ARL8A ARMCX1 ARRDC3 ASS1 ATF3 ATP1B1 ATP5IF1 ATP5MC2 ATP5ME ATP5MG ATP6V1F ATRNL1 B2M BAG6 BBLN BCAT2 BLTP2 BRD4 BRI3 BSG BST2 C12orf57 C1QL1 C3orf52 CALCOCO2 CALD1 CALR CAMK2N1 CAPN2 CASC3 CATSPER2 CBX4 CBX6 CCDC194 CCNL2 CCS CCSER2 CD47 CD63 CD68 CD74 CD81 CDK18 CDS2 CEACAM1 CELF1 CELF3 CHD2 CHD7 CHGA CHMP3 CHMP4B CHMP5 CHPF CIMAP1B CIRBP CKB CLASRP CLCN7 CLINT1 CLN3 CLTB CLU CMPK2 CMTR1 CNGA3 CNIH2 CNP COL27A1 COL4A5 COL5A2 CORO7 COX7A2 COX8A CPEB4 CPQ CRIP2 CRMP1 CRY2 CSNK1D CTSB CYTH2 DCP1A DCTN1 DDOST DDR1 DDX1 DDX60 DDX60L DGLUCY DLG5 DNAJA1 DNPEP DRAP1 DSP DTX3L DUSP1 DVL3 ECE1 EEF1A2 EEF1G EEF2 EFR3A EID1 EIF2AK2 EIF3A EIF3L EIF4A3 ELF3 ENPP2 EPSTI1 ESYT1 ETV6 EVA1B EVL EXT1 FAR1 FARP1 FASN FKBP1B FOS FTH1 GABARAP GCG GGA2 GIPR GLUL GNB1 GNB2 GNG4 GNS GPAT4 GPC1 GPRC5C GPX4 GRINA GRN GTF2F1 GTPBP1 GTPBP2 H1-0 H1-2 H2AJ H2BC21 H3-3A HADHA HAGH HDGFL3 HELZ2 HERC5 HERC6 HES1 HES4 HEXA HEXD HID1 HIRA HNRNPA0 HNRNPUL1 HOPX HPN HSD17B14 HSP90B1 HSPA1B HSPA5 ID1 IER2 IFI30 IFI35 IFI44 IFI44L IFI6 IFIH1 IFIT1 IFIT3 IFIT5 IGFBP5 IL17RC INO80B INS IRAK1 IRF7 IRF9 ISG15 ITFG1 ITM2B ITPR1 JUN JUNB KALRN KANSL1 KCNJ6 KIF12 KIF5C KLF6 LAMP2 LAMTOR1 LAP3 LARP1 LENG8 LGALS3BP LGMN LIMD1 LNPEP LPP LRCH2 LRP11 LY6E MANF MAP1LC3A MAP2 MAP2K2 MAP4 MAPK13 MAPK3 MAPRE3 MARCKS MARCKSL1 MATCAP1 MAX MCF2L MCFD2 MDK METRN MGAT4B MICAL1 MID1IP1 MIF MKLN1 MMP24OS MOV10 MT-CO1 MT-CO3 MT-ND1 MT-ND2 MT-ND3 MT-ND5 MVB12B MVD MX1 MX2 MXD4 MYD88 MYDGF MYO16 NAPA NAV1 NDUFA2 NEU1 NF1 NHERF1 NLRC5 NME2 NME3 NONO NOP53 NPDC1 NPEPL1 NREP NSD1 NSMCE3 NUCB2 OAS1 OAZ1 OGFR OPTN P4HA2 PARP10 PARP12 PARP14 PARP6 PARP9 PBXIP1 PCBD1 PCGF2 PDIA3 PDIA6 PEG10 PHLDB3 PHPT1 PI4KB PIK3C2A PITPNM2 PJA2 PKIB PLEKHA6 PLIN3 PLSCR1 PML PNPLA7 PNPT1 PNRC1 POLR1D PPDPF PPIB PPM1K PPP1R15B PPP1R9B PPP6R1 PRKD2 PSD PSMB8 PSME1 PTGES2 PTMS PTOV1 PTPRF PTPRN PTPRN2 PTPRS QARS1 QRICH1 RAB11FIP3 RAB13 RAB26 RAB3B RABAC1 RABGAP1L RAD23A RBCK1 RBM15B RCN1 REC8 RELCH RGL2 RGL3 RGS2 RGS4 RHBDD2 RIGI RIMBP2 RIMKLB RNASE4 RNASEK RNF11 RNF213 RNF31 RNF44 RNH1 RSAD2 RUNDC3A S100A6 SAMHD1 SAT1 SAT2 SCARB2 SCLT1 SEC11A SEC24D SELENOH SELENOW SERPINI1 SETD5 SH3BGRL SHC2 SHFL SHISA5 SIL1 SLC12A7 SLC18A1 SLC25A1 SLC26A11 SLC29A4 SLITRK1 SMAD2 SMG5 SMIM32 SP100 SP110 SP3 SPAG9 SPATS2L SPTBN4 SPTSSB SRPRA SST ST6GAL1 STAT1 STAT2 STMN2 STT3B STX1A SYNRG TAF10 TAP1 TAP2 TAPBP TCAF1 TDRD7 TENT5A THBS3 TIMM10 TLE5 TMEM140 TMEM176B TMEM259 TMEM59 TMEM63A TMSB10 TNFSF10 TRAPPC5 TRIM14 TRIM25 TRIM26 TRIM5 TRIM56 TRIP12 TTR TXNDC15 UBA7 UBE2L6 UBXN6 UFC1 UNC93B1 USF2 USP18 USP25 UVSSA VARS1 VAT1 VIL1 VWA5B2 WDFY1 WDR82 WSB2 XIAP XRN1 YIPF3 YPEL5 YWHAE ZBTB46 ZC3H15 ZC3HAV1 ZNF580 ZNF703 ZNF821 ZNFX1

Column: mmc7.xlsx-Sheet1-Table_32_EC_cells_3_MDA5627_-_48_h_control_vs_IFNα
Genes (311): ABHD12 ACP2 ACTG1 ADAR AGFG1 AGRN AHCY AKAP8L ANKFY1 APOL2 APOL6 ARHGAP5 ARHGEF10L ARL6IP4 ARMCX1 ATG5 ATP5F1E ATP5MC2 ATP5ME ATP5MG B2M BBLN BCAT2 BRD10 BRD4 BRSK1 BST2 C1QL1 C1orf122 C21orf58 CALD1 CALR CAMK2N1 CAPN1 CBX6 CCDC8 CCS CD63 CD68 CD74 CELF3 CHGA CHMP5 CHPF2 CIRBP CKB CLN3 CMPK2 CMTR1 CNIH2 CNP COL5A2 COX4I1 COX7A2L CSTB CTSB CXXC4 DDX60 DDX60L DHX34 DNAJA1 DNPEP DPYSL2 DTX3L DUSP1 EDIL3 EEF1G EIF2AK2 EIF3L EIF6 EMC7 ENO2 EPSTI1 ERO1A EXOC6 EXT1 FAR1 FARP1 FOXA1 GABARAP GCG GCH1 GIPR GOLGA3 GPC1 GPC3 GPX4 GRINA GRIPAP1 GTPBP1 H1-0 H2AJ HDAC1 HDAC5 HELZ2 HERC5 HERC6 HES4 HNRNPUL1 HOOK1 HSD17B14 HSP90AB1 ID1 ID4 IDS IFI30 IFI35 IFI44 IFI44L IFI6 IFIH1 IFIT1 IFIT3 IFIT5 INTS3 IRF7 IRF9 IRX1 ISG15 ISYNA1 ITM2B IWS1 KAT2A KIF1B KLF4 KLHDC2 KLHL15 LAP3 LDOC1 LGALS3BP LGMN LLGL2 LRCH2 LSR LUC7L2 LY6E MAGED1 MAP1B MAP1LC3A MAP2 MAPK8IP2 MAX MCF2L MDK METRN MICAL1 MIER1 MOV10 MPRIP MSMO1 MT-ATP6 MT-CO1 MT-CO2 MT-CO3 MT-CYB MT-ND3 MT-ND4 MT-ND4L MT-ND5 MX1 MYD88 MYO15B MYO3A NAPA NDUFA13 NDUFA2 NDUFA3 NECAB2 NEURL1 NIPSNAP1 NLRC5 NOP53 NPLOC4 NREP OAS1 OGFR OPTN P3H4 P4HTM PARP10 PARP12 PARP14 PARP9 PAX6 PBXIP1 PCGF3 PCM1 PCSK2 PDIA3 PHPT1 PI4KB PLSCR1 PLXNA2 PML PNPLA7 PNPT1 PNRC1 POLR1D PPIB PPM1K PPP1R15B PPP2R3B PRDX2 PRKCG PRKD2 PSD PSMB8 PSME1 PTAR1 PXN PYGO2 QPRT RAB13 RAB15 RAB3B RAB3C RABGAP1L RABL6 RAD51B RALGPS1 RBCK1 REC8 REXO2 RGS2 RGS4 RIGI RNASE4 RNF213 RNF31 RNF4 RSAD2 RUNDC3A S100A6 SAMHD1 SAT2 SCARB2 SCGN SCLT1 SDK2 SELENOW SENP6 SEPTIN9 SERPINI1 SH3YL1 SHANK2 SHFL SHISA5 SLC12A7 SLC29A1 SLC43A1 SLC66A2 SNX1 SOX4 SP100 SP110 SP3 SPATS2L SPTAN1 SST SSTR2 STARD10 STAT1 STAT2 STMN2 SUMO3 SUPT5H SUPT6H SYNGAP1 TAP1 TAP2 TDRD7 TENT5A TIMM10 TLE5 TMEM205 TMSB10 TOM1L1 TRAPPC9 TRIM14 TRIM25 TRIM26 TRIM56 TRIP12 TTC3 TTLL5 TXNIP UBA7 UBE2L6 UFC1 UNC13A UNC13B UNC93B1 USP16 USP18 USP25 VIL1 VTN VWA5B2 WNK4 WNT4 WSB2 XIAP XKR7 XRN1 ZC3HAV1 ZFAND3 ZNF580 ZNF608 ZNF638 ZNFX1 ZSCAN18

Column: mmc7.xlsx-Sheet1-Table_33_EC_cells_3_MDA5627_-_24_h_control_vs_poly_I_C
Genes (419): ABCA5 ABHD16A ACADVL ACTG1 ACTN1 ACTR1A ACVR2B ADAR ADGRL1 AHCY AHSA1 AKAP11 ALDH1A1 ALG2 AMER3 AMPD2 ANAPC11 ANXA6 AP1G2 APLP1 APMAP APOE APP ARHGAP1 ARHGAP35 ARHGAP5 ARHGDIA ARL6IP5 ARL8A ARPC5L ASCL1 ATF3 ATOX1 ATP5F1E ATP5IF1 ATP5MC2 ATP5MC3 ATP6V0C ATP6V0D1 ATP6V1F ATRAID B2M B4GALT5 BCKDHA BCOR BCR BEX1 BSG BTG2 C1orf122 C2orf68 C6orf120 CACNA2D2 CALCOCO2 CALR CAMK2N1 CAPNS1 CBFA2T2 CBX5 CBX6 CCDC14 CCDC47 CCNL2 CD151 CD24 CD276 CD59 CD74 CD81 CD99 CDCP1 CDH2 CDK5R2 CELF3 CENPB CERS6 CFL1 CHGA CHGB CHMP1B CHPF CKAP4 CKB CLSTN1 CLU CNGA3 COG1 COL5A2 COMMD7 COX4I1 CPE CRYBA2 CST3 CSTB CTSB CTSD CYB5R1 CYB5R3 DCAF7 DDB1 DDR1 DIP2C DNAJC5 DNASE2 DRAP1 DSP DUSP1 DYNC1H1 ECE1 EEF1G EEF2 EGR4 EI24 EIF4A3 EIF4G1 EMC10 ENO1 EPM2AIP1 ESYT1 ETFB ETS2 FADS2 FAM120AOS FAM171A2 FASN FBRS FBXO2 FIBP FOS FOXA1 FOXA2 FOXK1 FTL FURIN FUS GANAB GCG GCHFR GDF15 GHITM GIPR GIT1 GNG4 GNS GOLM1 GPC3 GPRC5C GRIPAP1 GRN GRSF1 GTF2F1 GUSB H1-0 H1-10 H1-2 H3-3A HEPACAM2 HES1 HMGCR HOPX HSP90AA1 HSP90AB1 HSPA1B HSPA5 HSPA8 HYAL2 HYOU1 ID1 ID4 IER2 IFI6 IGFBP2 IGFBP5 INS INSM1 IP6K1 IRF2BPL ITCH ITM2B ITM2C JAK1 JAZF1 JTB JUN JUNB JUND KCTD12 KIF12 KIF1A KIF3B KIFC2 L1CAM LAMP1 LAPTM4B LASP1 LGALS3BP LGMN LMNA LRIG1 LRP11 LRPAP1 LRRC10B LRRC4B LSM4 LUC7L3 LY6H MAFB MAGEH1 MAP1B MAPK10 MAPK13 MARCKS MBOAT7 MCF2L MCOLN3 MDM4 MMP15 MMP24 MT-ATP6 MT-CO1 MT-CO3 MT-CYB MT-ND2 MT-ND3 MT-ND4 MT-ND4L MT-ND6 MTCH1 MVD MYDGF MYEF2 NACC1 NAT14 NDUFA11 NDUFA13 NDUFA2 NDUFB11 NDUFB9 NECTIN1 NECTIN2 NEFM NEU1 NEUROD1 NHSL3 NICOL1 NKX6-1 NOL4 NOL4L NR4A1 NR4A2 NSMCE3 NUCB1 NUCLEOLIN NYNRIN OS9 OTUB1 OTUD5 P4HA2 PAFAH1B3 PAPOLA PBXIP1 PCDH1 PCSK1 PCSK1N PCSK2 PDIA3 PDIA6 PEG10 PERP PFDN2 PIGT PITPNM1 PKIB PLCB4 PLCXD1 PLD3 PLIN3 PLOD3 PMVK PNISR PNMA1 PODXL2 POLR2L POR PPP1R7 PPP4C PPT1 PRDX2 PRDX5 PRKCSH PRNP PROSER3 PRPF8 PSAP PSMA7 PSMB5 PSMF1 PTMS PTPA PTPRN PUF60 PYGO2 R3HDM4 RAB7A RAD23A RBM15B RBM25 RBM39 RCAN3 REEP5 RETREG2 RGL3 RGS2 RHOA RHOB RHOC RIC3 RNF187 RRBP1 RSRP1 S100A11 SCAF1 SCAMP4 SCFD1 SCG2 SEC61A1 SEC62 SELENOP SERPINF2 SEZ6L2 SF3B1 SF3B5 SHC2 SLC39A6 SLC6A17 SMAD2 SMC1A SNRNP70 SNU13 SNX17 SOX4 SPCS1 SPEG SPINT1 SPINT2 SPTBN1 SRP68 SRPRA SSRP1 SST SSTR1 ST6GAL1 STARD10 STX16 STX1A SUMO3 SUN2 SYT11 SYT13 TAF10 TAX1BP3 TBC1D16 TBL1X TCAF1 TCEAL3 TCN2 TENT5C TIA1 TIMP1 TMED3 TMEM132A TMEM147 TMEM176A TMEM54 TMEM59 TMSB4X TMX4 TOMM7 TPP1 TSPAN13 TSPYL1 TSR3 TTC3 TTR TUFM UBA1 UBA52 UBE2E2 UBR2 UFC1 ULK1 UNC80 USP22 UXT VAT1 VGF VIM VKORC1 VPS13C VPS26B VTN VWA1 VWA5B2 WDFY3 WDR83OS WNT4 WSB1 XBP1 YBX1 YPEL5 YWHAG ZBED1 ZC3H15 ZCCHC3 ZFAND1 ZNF467 ZNF638 ZNF768 ZRANB2

Column: mmc7.xlsx-Sheet1-Table_34_EC_cells_3_MDA5627_-_48_h_control_vs_poly_I_C
Genes (176): ADCY2 ADGRG1 ADGRG4 ADGRL1 AEBP2 AMPD2 ANAPC11 ANAPC16 APOE ARGLU1 ARHGAP35 ARL6IP4 ATP5IF1 ATP5MC2 ATP9A ATRNL1 BAZ2A BTG2 CALCOCO2 CAMK2N1 CASC3 CBX6 CCNY CD200 CD276 CD46 CD68 CD81 CD99 CEACAM1 CHLSN CHORDC1 CHPF CHTOP CIC CLK1 CLSTN3 CLTB COMMD7 CTSD DDOST DDR1 DNMT3A DUSP1 ECH1 EEF1A2 EEF2 EIF6 ELL2 ELP2 ENO2 ERLEC1 EVL FAM222A FASN FGD4 FKBP1B FOXA1 GCG GNAI2 GNB1 GNB2 GNG10 GOLPH3 GRIPAP1 H2AJ HERPUD1 HIGD1A HNF1A HNRNPA2B1 HOOK1 HSP90B1 HSPD1 HSPH1 ID1 ID4 IDI1 IGFBP2 INS INSM1 INTS3 IRAK1 IRX1 JUND KAT2A KLHDC2 KPNA4 KRT8 LAMTOR1 LASP1 LENG8 LMNA LUC7L2 LY6H MAP2K2 MAP7D1 MAPK13 MAPK3 MARCHF7 MARCHF8 MAT2A MCOLN3 MGAT4A MID1IP1 MIDN MMP24OS MORF4L2 MT-ATP6 MT-CO1 MT-CO2 MT-CO3 MT-CYB MT-ND3 MT-ND4 MT-ND4L MT-ND5 MTCH1 MYH14 MYO15B NCKAP1 NDUFA5 NECTIN2 NICOL1 NME3 NOP53 NUTF2 PALLD PDCD4 PDLIM4 PGGHG PKN1 PNMA3 PPDPF PRRC2A PTMS PTPRN2 PTPRS R3HDM4 RAB15 RAB3B REEP5 RNF11 RNF187 RSRP1 SAT2 SERPINF2 SEZ6L2 SLC29A1 SLC39A11 SMIM32 SPCS1 SRRM2 SRSF5 SSR4 SST STMP1 SUMO3 TAF10 TAF1D TIA1 TIAL1 TMED4 TP53I13 TRAF4 TRAPPC5 TTR UBL3 UBXN1 UBXN6 USP22 VIM VSTM2A WNT4 XBP1 ZFP36L2 ZNF638

Column: mmc7.xlsx-Sheet1-Table_35_EC_cells_3_MDA5627_-_24_h_control_vs_CVB3
Genes (222): ACTN1 ADD1 ADGRG4 ADGRL1 AIP AMT APLP1 APOE ARGLU1 ARHGDIA ARL2 ARL6IP4 ATG16L2 ATOSA ATP5F1B ATP5IF1 ATP6V1G1 ATXN7 BASP1 BBLN BICD1 BSG BTBD2 C12orf75 C1orf122 CACNA1D CALCOCO2 CALM3 CAND1 CCDC124 CCDC6 CCDC8 CD68 CDCP1 CDK5R2 CELF4 CEPT1 CHD4 CHPF CKB CNBP CNDP2 COBLL1 COPG1 COX7A2 COX8A CST3 CTSD CUTA CYSTM1 CYTH1 DAP DBNL DCX DDX3X DEAF1 DELE1 DMTN DPH6 DRAP1 DUSP1 DYNC1I2 ECD ECH1 EIF4EBP2 EIF4H EMC10 EPC1 FAM199X FBRS FBRSL1 FLYWCH2 FOXP4 FUS FXR2 GATAD1 GCH1 GNB1 GOLM1 GPC3 GPRC5C GTF2F1 GTPBP6 H1-0 H1-10 H1-2 HAGH HDGF HERC4 HEXIM1 HM13 HSP90AB1 HSPA5 ID1 IDS IER2 IFI6 IGFBP2 INSM1 IRF2BPL IRX1 ITM2C JUN JUND KCTD12 KIF12 LAMTOR1 LENG8 LGALS3BP LLGL2 LMAN1 LONP1 LRPAP1 MAFB MAN2A1 MAP7D1 MAPK10 MAPK13 MARCKS MARCKSL1 MID1IP1 MIDN MINK1 MLLT6 MMUT MPV17 MT-CO1 MT-CO2 MT-CYB MT-ND2 MT-ND3 MT-ND4 MT-ND6 MTCH1 MTCL3 MXD4 MXRA7 MYH14 NACC1 NECTIN1 NECTIN2 NEU1 NEUROD1 NHSL3 NOP53 NPTX2 NRXN1 NUCLEOLIN ONECUT2 P4HA2 PAPOLA PCGF3 PERP PHF2 PHF3 PHPT1 PIGT PKIB PKN2 PODXL2 PPDPF PPIB PPP1R1A PPP4R3B PPP6R1 PRKCSH PROC PROSER3 PRRC2A PSMD3 PTBP2 PTMS QPRT RAB13 RAB1A RAB7A RAD23A RBM14 RBM47 RIC3 RNF187 SAMD12 SDF4 SEC62 SELENON SEZ6L2 SH3KBP1 SLC25A1 SMARCA4 SOX4 SPATA13 SRC SRGAP3 SRPRA STK24 STX1A TARBP1 TAX1BP3 TBL1X TCEAL3 TCEAL4 TERF2IP TMEM138 TMEM141 TMSB15B TRAPPC4 TRPC4AP TTC7B TXLNA UBE2E2 UBXN6 UNC13B USF2 USP22 VAC14 VAMP2 VASP VTN YTHDF2 ZC3H7B ZFP36L2 ZZEF1

Column: mmc7.xlsx-Sheet1-Table_36_EC_cells_3_MDA5627_-_48_h_control_vs_CVB3
Genes (680): AARS1 ABCA5 ABCA7 ABCD3 ACACA ACAP2 ACAP3 ACBD3 ACTB ADAM10 ADAR ADGRG1 ADGRG4 ADGRL1 ADK AEBP2 AGBL4 AGPAT1 AGPAT4 AGRN AHI1 AIFM1 AIMP1 AKIRIN1 AKT3 ALCAM ALG13 ALS2 AMER3 AMPD2 AMPD3 AMT ANAPC11 ANAPC16 ANAPC7 ANKRD17 ANKS1B ANKS4B AP3S2 APOE ARHGAP1 ARHGAP12 ARHGAP18 ARHGAP33 ARHGAP35 ARHGEF10L ARID2 ARID3A ARL15 ARL2 ARL6IP4 ARMC8 ARMCX3 ARPC2 ARRDC3 ARVCF ASCC3 ASH1L ATAD2B ATF2 ATL2 ATM ATOSA ATP5IF1 ATP9B ATRNL1 ATXN2 BAZ2B BIRC6 BIVM BKGD BPTF BRD4 BSG BTAF1 BTBD1 BTBD2 BTBD9 BTF3L4 C12orf75 C2CD5 CACNA2D1 CALM3 CAND1 CAPN1 CAPN7 CAPRIN2 CAPS CASK CATSPER2 CCDC14 CCDC186 CCNY CCT6A CD200 CD276 CD2AP CD46 CD47 CD63 CD99 CDC16 CDC42BPA CDK13 CDK5R2 CDKAL1 CEP57 CFL1 CHD2 CHGA CHM CHORDC1 CHPF2 CLASP2 CLASRP CLCC1 CLIP4 CLK1 CLTB CLU COL27A1 COL6A1 COL6A2 COMMD7 CORO7 COX8A CPSF6 CST3 CSTF3 CTNND1 CTPS1 CUL3 CXXC5 CYB5R3 CYB5R4 CYRIB DACH2 DBNL DCTN4 DCUN1D2 DDOST DDR1 DDX17 DDX3X DDX5 DEAF1 DENND4A DENND4C DHX15 DLG1 DLG5 DMTF1 DMWD DMXL2 DNM1L DNM2 DOCK6 DOP1A DPP10 DRAM2 DRAP1 DST DVL1 DYM ECD ECPAS EDEM1 EDEM3 EEF1A2 EEF1AKMT2 EEF1G EEF2 EGR1 EHBP1 EIF1 EIF1B EIF2S3 EIF4A2 EIF4G3 EIF6 ELF2 ELL2 ELP2 EMC10 ENO2 ENTPD4 EPB41L5 EPC1 EPS8L2 ERLEC1 ETNK1 EVI5 EXOC2 FAM234A FAM50A FASN FBRS FBXL16 FBXL17 FBXO7 FER FNBP1L FNBP4 FNDC3A FOXA1 FOXA2 FOXJ3 FOXP4 FRY FRYL FSD1L FTL FUBP1 FURIN GAA GALK2 GATD1 GBA2 GCG GCLC GDAP1 GLRX3 GNAI1 GNB2 GNG10 GOSR2 GPAT4 GPBP1 GPI GRAMD2B GRIA2 GRIPAP1 GRK2 GSK3B GTF2I GTF3C3 H1-0 H1-10 HDAC1 HEATR5B HECTD2 HELZ HEPACAM2 HERC4 HERPUD1 HERPUD2 HIGD1A HNRNPA2B1 HNRNPC HNRNPD HNRNPH3 HNRNPLL HNRNPU HOOK1 HOOK3 HPN HSD17B14 HSP90B1 HSPH1 HYCC1 IBTK IDH1 IER2 IFI6 INS INSM1 INTS11 INTS6 IRAK1 IRS2 IST1 ITFG1 ITM2C ITSN2 IVNS1ABP JMJD1C JUN JUNB JUND KANSL1L KANSL2 KAT2A KAT6A KCNT2 KCTD12 KCTD3 KDM4C KDM6A KIDINS220 KIF12 KIF1A KIF1B KIF5B KIFC2 KIZ KLHDC2 KMT5B KPNA1 KRIT1 LAMA5 LAMP1 LAMP2 LARP4 LASP1 LCORL LENG8 LLGL2 LRBA LRCH2 LRCH3 LRIG2 LRPAP1 LUC7L3 LYPLAL1 LYST MAFB MAML3 MAN2A1 MAP1LC3A MAP3K4 MAP4K4 MAP7D1 MAPK1 MAPK10 MARCHF6 MARCHF7 MARCKS MAT2A MCF2L MCOLN3 MDM4 MED23 MEIS1 MFF MFSD6 MGAT4A MICU2 MICU3 MINK1 MKLN1 MLLT10 MLLT6 MMP24OS MOB1B MON2 MORF4L2 MOSPD2 MPHOSPH9 MPV17 MROH1 MT-CO1 MT-CO2 MT-CO3 MT-CYB MT-ND3 MT-ND4L MTCL3 MTERF2 MTERF4 MTMR12 MTPAP MXD4 MYBBP1A MYDGF MYO1D MYO6 MYO9A MYSM1 N4BP2L2 NARS1 NBAS NCKAP1 NDUFA13 NDUFA5 NDUFV2 NECAP1 NECTIN2 NEMF NEUROD1 NF1 NHERF1 NICOL1 NOP53 NPDC1 NR3C1 NRDC NRXN1 NSD2 NSUN6 NUP133 OCIAD1 OCLN OGT ONECUT2 ORMDL1 P2RX4 P4HA2 PAFAH1B1 PAN3 PATJ PAXBP1 PBRM1 PCDHA5 PCGF2 PCM1 PCMTD1 PCMTD2 PCNX1 PCNX2 PCSK1N PDCD4 PDE4D PDE8A PDXDC1 PEG10 PFN2 PGGHG PGRMC2 PHF14 PHF20L1 PHF3 PHKB PHYKPL PICALM PIP4P1 PJA2 PKD1 PKN1 PLEKHA1 PLEKHA5 PLEKHB2 PLXNB1 PLXNB2 PMPCB PNISR PNN PNPLA7 POLDIP2 POLR2B PPDPF PPFIBP1 PPP1R9B PPP2R1B PPP3CB PPP4R3A PPP4R3B PREPL PRKD3 PRP4K PRPF39 PRPF40A PRRC2C PSAP PSME4 PTAR1 PTBP2 PTK2 PTMS PTPRD PTPRN PTPRN2 PUM2 PYGO2 RAB10 RAB11A RAB1A RAB3GAP1 RAB3IP RABAC1 RABEP1 RABGAP1L RABGGTB RALGAPA2 RANBP3 RAP1GAP RAP1GAP2 RASA1 RB1CC1 RBBP6 RBBP7 RBM15B RBM25 RBM26 RBM33 RBM41 RBM5 RC3H2 RCN1 RCOR3 REEP5 REPS1 RFX3 RGL3 RHOB RIC3 RNF114 RNF128 RNF187 ROCK1 ROMO1 RPRD1A RRBP1 RSBN1L RSRP1 RUFY2 S100A11 S100PBP SAMD12 SAT2 SBF1 SCD SCFD1 SCRIB SEC24A SEC31A SENP6 SERPINF2 SESTD1 SH3GLB1 SH3GLB2 SH3YL1 SHC2 SHISA5 SIPA1L1 SKIC3 SLC25A16 SLC25A53 SLC26A11 SLC29A4 SLC2A4RG SLC35F5 SLC36A4 SLC39A9 SLC41A2 SLC7A8 SLC8A1 SMARCA1 SMARCA5 SMC5 SMCHD1 SMG1 SMIM32 SNAPC3 SNRNP40 SNX13 SNX14 SOAT1 SOX4 SPAG9 SPECC1L SPEG SPG11 SPG21 SPIN1 SPINT2 SRP54 SRSF5 SST STAG2 STAU2 STK40 STRN4 STT3B STUB1 STX1A STX3 STXBP4 SUCLG1 SUGP2 SUPT20H SUPT5H SURF4 SYMPK SYNRG SYT14 TAF10 TAF1D TAF2 TARBP1 TBL1XR1 TCERG1 TCF25 TENT2 THAP6 TIA1 TIAL1 TLE5 TLK1 TM9SF2 TM9SF3 TMEM131 TMEM176A TMEM176B TMEM39A TMEM59 TMSB15B TMSB4X TNKS TNKS2 TOLLIP TPP2 TRA2A TRAM1 TRIM8 TRIP12 TTC14 TTC17 TTR TUSC3 TUT4 TUT7 TXNIP TYK2 UBA6 UBE2D3 UBE2V1 UBE3A UBE3C UBR2 UBR5 UBXN2B UBXN4 UBXN6 UFM1 UGGT2 UNC50 UNC80 USP14 USP32 USP33 USP34 USP48 USP8 USP9X UVRAG VAMP2 VASP VIM VPS13B VPS13C VPS36 VPS41 VPS45 VPS53 VPS54 VPS8 VTN WASHC4 WASL WDR27 WDR33 WDR75 WDR82 WNK1 WRN WSB1 XBP1 XIAP XKR7 XPR1 YTHDC1 ZBTB25 ZCCHC3 ZDHHC17 ZDHHC6 ZFAND2B ZFP36L2 ZFR ZFYVE16 ZMYM2 ZMYM4 ZMYM5 ZMYND8 ZNF337 ZNF483 ZNF512B ZNF518A ZNF644 ZNF711 ZRANB1

Column: mmc7.xlsx-Sheet1-Table_37_Stressed_EC_cells_1_MDA5627_-_24_h_control_vs_IFNα
Genes (56): ADAR B2M BST2 CMPK2 DDX60 DDX60L DTX3L EEF2 EIF2AK2 EPSTI1 HELZ2 HERC6 IFI27 IFI35 IFI44 IFI6 IFIT1 IFIT3 IFIT5 IFITM3 IRF9 ISG15 LGALS3BP LGMN LY6E MX1 NAPA OAS1 PARP10 PARP12 PARP14 PARP9 PLSCR1 PPM1K PSMB8 PSMB9 RAB4A RIGI RNF213 RSAD2 SERPING1 SHFL SHISA5 SP100 SP110 SPATC1L STAT1 STAT2 TAP1 TAP2 TRIM14 TRIM21 TRIM56 UBE2L6 UFC1 USP18

Column: mmc7.xlsx-Sheet1-Table_38_Stressed_EC_cells_1_MDA5627_-_48_h_control_vs_IFNα
Genes (37): ACTG1 ADAR APOL6 B2M BST2 CMPK2 DDX60 DTX3L EIF2AK2 EPSTI1 HELZ2 IFI44 IFI6 IFIT1 IFIT3 IRF9 ISG15 LGALS3BP LY6E MOV10 MX1 OAS1 PARP12 PARP14 PARP9 PLSCR1 PSMB8 RIGI RNF213 RSAD2 SP110 STAT1 TAP1 TAP2 UBA52 UBE2L6 USP18

Column: mmc7.xlsx-Sheet1-Table_41_Endocrine_progenitors_MDA5627_-_24_h_control_vs_IFNα
Genes (881): ABCA3 ABCD3 ABHD14A ABHD16A ACADVL ACAT1 ACP2 ACTB ACTG1 ACTR10 ACTR2 ACVR1C ADAM9 ADAR ADIPOR1 ADSL AFF1 AGO2 AGPAT2 AGPS AGRN AGT AHCY AIFM1 AKAP11 AKIRIN2 AKT3 ALDH1A1 ALG2 ALPK3 AMACR AMBRA1 AMPD2 ANKFY1 ANKRD10 ANXA6 AP1S1 AP2M1 AP3B1 APMAP APOE APOL2 APOL6 APPL1 APPL2 ARAF ARFGAP2 ARFGEF3 ARHGEF40 ARL1 ARL15 ARL6IP5 ARL8A ARMCX1 ARMCX3 ARPC2 ARPC4 ARRDC1 ARVCF ASPHD1 ASS1 ATAD1 ATG4B ATN1 ATOX1 ATP2B1 ATP5F1A ATP5IF1 ATP5MC2 ATP5ME ATP5MG ATP5MK ATP5PB ATP5PD ATP6AP2 ATP6V0C ATP6V1A ATP6V1D ATP6V1F ATP6V1H ATRNL1 ATXN2 B2M B9D1 BAG1 BAZ1B BCAR1 BCL7B BCOR BEX1 BICDL1 BIRC6 BLTP2 BMI1 BMPR1A BPTF BRD4 BRPF3 BST2 BTBD1 C12orf75 C19orf53 C1QL1 C1orf122 C2orf68 CACNA1D CACNA2D1 CADM1 CALB2 CALD1 CALM2 CAMK2N1 CAMTA1 CAND1 CAPZA2 CARHSP1 CASD1 CBX4 CBX5 CBX6 CCDC50 CCDC6 CCDC8 CCNC CCNG1 CCNI CCNL1 CD24 CD63 CD68 CD74 CDC16 CDC42BPB CDC42BPG CDC42SE2 CDC5L CDC73 CDCP1 CDS2 CEACAM1 CEBPZOS CELF1 CELF3 CERS4 CFAP36 CGN CHD4 CHGA CHMP1B CHMP2B CHMP5 CHTOP CIRBP CISD1 CKB CLCN3 CLCN4 CLCN7 CLIP4 CLK1 CLSTN1 CMAS CMPK2 CNDP2 CNGA3 CNOT11 CNP COA3 COMMD6 COPS2 COPS5 CORO7 COX14 COX17 COX7A2 COX7A2L CPE CPEB4 CPNE3 CREBZF CRIPT CSTPP1 CTSL CUL3 CUX1 CXXC4 CYB5B CYCS CYRIB DAP3 DBNL DCAF5 DCTN3 DCTN6 DCX DDB1 DDRGK1 DDX46 DDX60 DDX60L DEAF1 DENND11 DGUOK DHX15 DIDO1 DLG5 DMAP1 DNAJC3 DNASE2 DNM2 DNPEP DOCK6 DPP10 DPP6 DPYSL2 DSTN DTX3L ECE1 ECHS1 EDEM2 EDIL3 EEF1A2 EEF1B2 EEF1G EEF2 EFCAB14 EFR3A EGR1 EI24 EIF1 EIF1B EIF2AK2 EIF3A EIF3H EIF3J EIF3L EIF4A2 EIF4B EIF4E EIF4G1 EIF4G2 ELAPOR2 ELF1 ELL2 ELMO2 EML2 ENTPD6 EPHX2 EPSTI1 ERO1B ESYT1 ETFB EVA1B EXOC2 EXOC3 EZR FADS2 FAM168A FAM234A FARP1 FBRS FBXW2 FBXW4 FBXW5 FDFT1 FGD4 FLCN FLII FNBP4 FOCAD FSTL5 FTL FXR2 FZR1 GABARAP GAD2 GALNT1 GANAB GATAD2B GCG GHITM GID8 GLYCTK GMFB GNA11 GNAQ GNG10 GNG2 GOLGA3 GOLGA7 GOSR2 GPAT4 GPATCH2L GPHN GPR107 GPRC5C GPS2 GPX4 GRAMD2B GRINA GRK2 GRN GTF2A2 GTF2F1 GTF3C6 GTPBP1 GTPBP2 GUSB H1-0 H2BC21 H3-3A HADH HDAC2 HELZ2 HERC5 HERC6 HERPUD1 HES1 HEXA HEXB HEXIM1 HGS HINT1 HIRA HMGN1 HMGN3 HNRNPA2B1 HNRNPUL2 HOOK1 HOPX HSBP1 HSD17B4 HSP90AA1 HSPA5 HSPA8 HSPD1 HSPE1 IARS2 IBTK ID1 ID2 IDI1 IER2 IFI27L2 IFI30 IFI35 IFI44 IFI44L IFI6 IFIH1 IFIT1 IFIT3 IFIT5 IFNAR1 IFT57 IGBP1 INA INPPL1 INS IRAK1 IRF9 IRX1 ISG15 IST1 ISYNA1 ITM2B ITM2C ITPR1 IWS1 JUND KANSL1 KAT6A KCNJ6 KCNMA1 KDELR1 KDM1A KDM2A KDM3B KDM6A KHDRBS1 KHSRP KIF12 KIF3A KIF5C KLC1 KMT2B KMT2D KPNA4 KTN1 LAMTOR3 LAP3 LATS1 LCORL LDHB LEMD2 LENG8 LGALS3BP LGMN LIN7C LLGL2 LMBRD1 LNPK LRCH3 LRCH4 LRP11 LRPPRC LSAMP LSM4 LUC7L3 LY6E LZIC MACROH2A2 MAF1 MAFB MAGED1 MAN2A2 MAP1B MAP1LC3A MAP1LC3B MAP2 MAP2K2 MAP2K4 MAP4K4 MAP6 MAP7 MAP7D1 MAPK10 MAPK3 MAPKAPK2 MARCHF9 MARCKSL1 MAX MBD2 MBOAT2 MDK MED25 METAP2 METRN METTL9 MFAP2 MFF MGST3 MIA3 MIB1 MIF MIMS2 MLLT3 MLLT6 MLST8 MLXIPL MMGT1 MOB4 MOCS2 MOGS MOV10 MPC2 MROH1 MT-ATP6 MT-CO1 MT-CYB MT-ND3 MT-ND4 MTCH1 MTCL3 MTERF4 MTMR1 MTMR3 MTSS2 MVB12B MX1 MYD88 MYDGF MYG1 MYH14 MYO18A MYO1D MYO3A N4BP1 NAPA NAXE NBEA NCALD NCOA6 NCOR2 NDRG3 NDST1 NDUFA13 NDUFA2 NDUFA5 NDUFAB1 NDUFB1 NDUFB10 NDUFB11 NDUFB4 NDUFB5 NDUFB8 NDUFC2 NDUFV3 NECTIN1 NECTIN2 NEFM NEU1 NF1 NFASC NHERF1 NKTR NKX6-1 NLK NMD3 NME2 NME3 NME4 NONO NPEPPS NR1D2 NRAS NRCAM NRDC NRXN1 NSA2 NSD1 NSMCE3 NSMF NT5C3A NT5DC2 NUDT3 OAS1 OAZ1 OCLN OGFR ORMDL1 OSBP OXA1L P2RX4 P3H4 P4HA2 PAFAH1B3 PANK3 PAPSS2 PARP12 PARP14 PARP9 PBX3 PCBD1 PCMTD1 PCSK2 PDCD4 PDXK PERP PFDN5 PFKP PFN2 PHF1 PHF10 PHF12 PHF2 PHF3 PHPT1 PI4KB PILRB PINK1 PJA2 PKDCC PKIB PLA2G12A PLEKHA1 PLEKHG3 PLPP5 PLSCR1 PLXNA2 PLXNB2 PML PNMA1 PNMA2 PNRC1 PODXL2 POFUT1 POLR2A POLR2B POR PPM1K PPP1R12A PPP1R15B PPP1R7 PPP1R9B PPP2CA PPP3CA PPP3CB PPP6C PRAF2 PRDX3 PRDX5 PRKACB PRKD2 PROC PRPF19 PRPF6 PRRC2A PRRC2C PSD3 PSMA7 PSMB5 PSMB8 PSMC2 PSMD13 PSME1 PSPC1 PTBP3 PTEN PTPA PTPN23 PTPRF PTPRK PTPRS PTPRT PTS PUF60 PUM2 PYGO2 QARS1 QPCT QRICH1 RAB11FIP1 RAB13 RAB25 RAB4A RAB5B RAB8A RABGAP1 RABGAP1L RABGGTB RACK1 RAVER1 RBFOX2 RBM10 RBM15B RBM23 RBM25 RBM47 RBMX RCAN2 RCN1 REC8 RELL1 RERE REXO2 RFK RFX3 RFX6 RGS2 RHOA RIC3 RIGI RNF10 RNF11 RNF114 RNF213 RNF4 RNF40 RNF8 RNH1 ROCK1 RPRD1A RSAD2 RSPRY1 RSRP1 RTF1 RTKN RTN4RL2 RUFY3 RUSF1 S100A6 SAR1B SARAF SAT1 SAT2 SCARB2 SCFD1 SCG2 SCGN SCN3B SCOC SCYL1 SEC11A SEC14L1 SEC24C SELENOW SERBP1 SERPINF2 SESN3 SESTD1 SEZ6 SF3B3 SGPP2 SH3GLB2 SH3YL1 SHFL SHISA5 SIL1 SIPA1L3 SLC12A7 SLC25A1 SLC25A11 SLC25A3 SLC25A46 SLC25A5 SLC26A11 SLC30A9 SLC35G2 SLC36A4 SLC39A6 SLC39A7 SLC7A2 SLTM SMAD2 SMG5 SMIM10L1 SMIM30 SMIM32 SNRNP40 SNRPB2 SNX13 SNX3 SNX9 SOCS6 SOX4 SOX5 SP100 SP110 SPATS2L SPECC1L SPG7 SPPL2B SRC SRCAP SREBF1 SRP68 SRP9 SRPRA SRSF3 SSR3 ST6GAL1 STARD10 STAT1 STAT2 STMN2 STMP1 STRAP STUB1 STX16 STX1A SUCO SUGP2 SUMO3 SUN1 SUPT6H SVIP SYMPK SYNJ2 SYNRG TAF10 TAF13 TAP1 TAP2 TAPBP TCAF1 TCEAL8 TCN2 TDRD7 TENT5A TFE3 THOC7 TIMM13 TIMM8B TJP1 TM9SF2 TMBIM1 TMEM205 TMEM50A TMEM63C TMEM9B TMSB10 TMSB4X TNFSF10 TNKS TNPO2 TNRC6B TOLLIP TOMM20 TOMM5 TOMM7 TOMM70 TPD52L2 TRA2A TRAPPC5 TRIM14 TRIM24 TRIM25 TRIQK TSC22D1 TSG101 TSPAN33 TSPAN7 TSPYL4 TSTD1 TTC14 TTC17 TTR TUBGCP6 TUSC3 TUT4 TXNDC11 TXNDC17 UBA52 UBE2B UBE2L6 UBE2O UBE2Q2 UBE2Z UBE4A UBL3 UBR2 UBTD2 UFC1 UGDH ULK1 UNC80 UNC93B1 UQCC1 UQCRB USP12 USP18 USP25 USP3 VAMP8 VAPB VARS1 VAV2 VEGFA VIM VMP1 VPS13B VPS25 VPS26B VPS39 VPS45 VPS52 VPS54 VWA5B2 WDFY1 WDR59 WDR83OS WIPF2 WNK1 WNT4 WSB1 XAB2 XRN1 YIPF4 YTHDC1 YTHDF3 ZBTB10 ZC3H15 ZC3H7B ZC3HAV1 ZCRB1 ZDHHC20 ZFAND3 ZFP36L2 ZFR ZMAT2 ZMYM2 ZMYM3 ZMYND11 ZNF264 ZNF410 ZNF467 ZNF516 ZNF618 ZRANB2 ZSWIM8

Column: mmc7.xlsx-Sheet1-Table_42_Endocrine_progenitors_MDA5627_-_48_h_control_vs_IFNα
Genes (788): ABCA3 ABCA5 ABHD12 ACBD5 ACBD6 ACP2 ACTG1 ACTR10 ACVR1C ADAM10 ADAR ADIPOR1 AGO2 AGRN AHCY AHDC1 AKAP8L ALG2 ANKFY1 ANKHD1 ANXA11 AP1S1 AP2A2 AP3B1 APEH APMAP APOE APOL2 APOL6 ARF4 ARFGAP2 ARFGEF3 ARHGDIA ARHGEF10L ARID4B ARL15 ARL5B ARLN ARMC8 ARMCX1 ARMCX3 ARNT2 ARRDC3 ASAH1 ASPHD1 ATAD1 ATG4B ATOSA ATOX1 ATP11B ATP13A3 ATP2A2 ATP5F1A ATP5F1D ATP5F1E ATP5IF1 ATP5MC2 ATP5MC3 ATP5ME ATP5MG ATP6AP1 ATP6V0A1 ATP6V0C ATP6V1A ATP6V1E1 ATP6V1F ATRX ATXN10 B2M B4GAT1 BAZ1B BBLN BCCIP BCOR BEX3 BMI1 BPTF BRD10 BRD3 BRPF3 BST2 BTBD2 BTBD7 C19orf53 C1QL1 C1orf122 C2CD5 C6orf120 CACNA1D CADM1 CALB2 CALD1 CALU CALY CAMK1D CAMK2N1 CAND1 CANX CARHSP1 CBX4 CBX5 CCDC124 CCDC28B CCDC50 CCDC8 CCNI CCNL1 CCSER2 CD151 CD2AP CD59 CD63 CD74 CD81 CD99 CDC42BPA CDC42BPB CDC73 CDH2 CDK5RAP3 CDS2 CEACAM1 CEBPG CEP350 CERS4 CERS6 CERT1 CFL1 CGGBP1 CHD9 CHGA CHMP1B CHMP2A CHMP5 CHPF CHPF2 CHST9 CHTOP CIRBP CKB CLCN4 CLCN7 CLDND1 CLK1 CLTB CMPK2 CMTM6 CNGA3 CNP CNPY3 COA4 COL4A5 COL5A2 COPB1 COPE CORO7 COX14 COX6C COX7A2 COX7A2L CPD CPNE1 CPSF7 CREBZF CRYBA2 CSNK1D CSTB CTNNBIP1 CTSA CUL3 CXXC4 CYB5R3 CYP51A1 CYSTM1 CYTH2 DAAM1 DAP3 DCTD DCTN3 DCXR DDB1 DDIT3 DDR1 DDT DDX17 DDX60 DDX60L DEAF1 DENND11 DENND4A DHX15 DHX36 DHX9 DIDO1 DIPK1B DMAP1 DNAJA1 DNAJC10 DNAJC3 DNAJC5 DNAJC7 DNM2 DNTTIP2 DPH3 DPP10 DPYSL2 DSG2 DST DTX3L DUSP16 DYNC1H1 DYNLT1 DYRK2 EDEM2 EDEM3 EEF1B2 EEF1G EEF2 EFCAB14 EFR3A EIF2AK2 EIF2S3 EIF3A EIF3H EIF3J EIF3L EIF4B ELAPOR2 ELL2 ENO1 ENTPD6 EPSTI1 ETFB EVA1B EXOC2 EXOC3 FAM3C FAR1 FARSA FASN FBXL16 FBXO2 FBXW2 FBXW5 FLVCR1 FNBP1L FNBP4 FNIP1 FNIP2 FNTA FOCAD FTL GAA GCHFR GHITM GID8 GINM1 GIPR GIT1 GLS GNAI2 GNB1 GNG2 GNG4 GNL3 GOLM2 GOSR2 GPAT4 GPC3 GPHN GPI GPR107 GPX4 GRIPAP1 GSK3A GSTM3 GTPBP1 GTPBP2 H1-0 H1-2 H2BC21 H3-3A HBS1L HDGF HELZ2 HERC5 HERC6 HEXB HIRA HM13 HNRNPA2B1 HNRNPAB HNRNPUL2 HOOK1 HOPX HSD17B14 HSP90AB1 HSPA1B HUWE1 IAH1 IBTK ID1 IFI27L2 IFI30 IFI35 IFI44 IFI44L IFI6 IFIH1 IFIT1 IFIT3 IFIT5 IGBP1 ILF2 INA INPP5F INSM1 IRF2BP2 IRF9 IRX1 ISG15 ISL1 ISYNA1 ITCH ITM2C IWS1 JAZF1 JMJD1C JTB JUN KCNJ6 KCNMA1 KDM1A KDM3B KDM4C KDM6A KDM6B KHNYN KIDINS220 KIF1B KIF5C KLHL15 KMT2E KPNA4 KPNA6 KXD1 LAP3 LAPTM4A LARP1 LARP4 LASP1 LATS1 LCORL LEMD2 LENG8 LEPROTL1 LGALS3BP LGMN LIN7C LLGL2 LMNA LRCH2 LRCH3 LRIG1 LRIG3 LRPPRC LSAMP LSM4 LUC7L3 LY6E LY6H MAF1 MAGED1 MANBA MAP1B MAP1LC3A MAP2 MAP2K2 MAP3K4 MAP6 MAPK10 MAPK14 MAPK3 MAPK6 MAPRE1 MARCHF9 MARCKSL1 MAT2A MAVS MAX MBD2 MBOAT2 MBOAT7 MDK MDM4 MED14 MEIS1 MEST METRN MFAP2 MFF MGST3 MIA3 MICOS10 MIER1 MIF MKLN1 MLEC MLLT6 MOV10 MSANTD4 MSMO1 MT-CO3 MT-CYB MT-ND4L MTCH1 MTERF4 MTMR1 MTMR3 MTMR9 MTSS2 MX1 MXD4 MYG1 MYO3A NAPA NAV1 NAXE NDUFA11 NDUFA13 NDUFA2 NDUFA3 NDUFAB1 NDUFAF3 NDUFB10 NDUFB7 NDUFB8 NDUFB9 NDUFV2 NDUFV3 NECTIN3 NEFM NEMF NF1 NICOL1 NKTR NKX2-2 NMD3 NME2 NME3 NME4 NOL4 NOP53 NR1D2 NR3C1 NRAS NSA2 NSD1 NSMF NT5DC2 NUFIP2 NUS1 NYNRIN OAS1 OCLN OGFR ONECUT2 ORMDL1 OTUB1 OXA1L P3H4 PAFAH1B2 PAFAH1B3 PANK3 PAPSS1 PAPSS2 PARP12 PARP14 PARP9 PBRM1 PBX3 PBXIP1 PCBD1 PCBP4 PCM1 PCMTD1 PCNX1 PCSK1N PCSK2 PDE3B PDIA3 PFDN5 PFKP PHF14 PHF21A PI4KB PILRB PINK1 PKM PLAGL2 PLIN3 PLPP3 PLPPR5 PLSCR1 PLXNA2 PNMA1 PNPLA2 PNPLA7 PNRC1 POLR1D POLR2H POLR2L POR PPM1A PPM1B PPM1K PPP1R1A PPP1R7 PRDX2 PRDX4 PRKAA1 PRKD2 PRPF40A PRR12 PRRC2C PSAP PSD3 PSMB5 PSMB8 PSMC2 PSMD10 PSME1 PSPC1 PTEN PTP4A3 PTPRK PTPRN PTPRN2 PTPRS PUF60 PUM2 PXN QARS1 QRICH1 R3HDM4 RAB11B RAB11FIP1 RAB25 RAB3B RAB3GAP1 RAB3IP RAB4A RAB5A RAB5B RABGAP1 RABGAP1L RACK1 RAD21 RAD23A RAP1A RAP1GAP RAP2C RAVER1 RBBP6 RBBP7 RBM23 RBM25 RCAN2 REC8 REEP3 RFX3 RFX6 RGL2 RGS2 RGS4 RHOA RHOB RHOC RIC3 RIGI RIMBP2 RLIM RNASE4 RNF103 RNF213 RNF4 RNF40 RNH1 ROCK1 RPRD1A RRAGD RSAD2 RSPRY1 RTKN RTN4RL2 S100A13 SARM1 SC5D SCAMP2 SCARB2 SCCPDH SCD SCFD1 SCGN SDR39U1 SEC24C SENP2 SERBP1 SERPINI1 SESN3 SEZ6 SEZ6L SGCB SGPP2 SH3GLB1 SH3PXD2A SHFL SHISA5 SHOC2 SLC12A7 SLC16A12 SLC25A3 SLC25A39 SLC25A46 SLC26A11 SLC29A4 SLC39A7 SMAD5 SMARCA1 SMARCA5 SMARCE1 SMG5 SMIM15 SMIM32 SNX13 SNX14 SNX9 SOAT1 SOX5 SP100 SP110 SP3 SPATS2L SPECC1L SPEN SPTSSB SRCAP SRP54 SRP72 SRSF3 SST ST6GALNAC6 STARD10 STAT1 STAT2 STK40 STRAP STRN4 STT3A STUB1 STXBP2 STXBP5 SUCLG1 SUCO SUPT16H SUPT6H SYNJ2 SYNRG SYT11 SYT4 TACC2 TAF10 TAP1 TAP2 TAX1BP3 TBC1D16 TBL1XR1 TDRD7 TENT5A TEX2 THUMPD1 TIMM13 TJP1 TLE5 TLK1 TMED8 TMEM141 TMEM147 TMEM167A TMEM205 TMEM259 TMEM50A TMEM63C TNKS TOB1 TOMM20 TOMM7 TPGS1 TPH1 TRA2A TRAPPC5 TRIM14 TRIM2 TRIM24 TRIM25 TRIM8 TRIO TRO TRRAP TSPAN1 TSR3 TSTD1 TTC14 TTC17 TTC3 TTR TUBGCP6 TUT4 UAP1 UBA3 UBA52 UBA6 UBE2A UBE2L6 UBE2Q1 UBE2Q2 UBE3A UBE3C UBR2 UBXN6 UCP2 UFC1 UQCC1 UQCC2 UQCRB USP14 USP18 USP25 USP33 USP48 VARS1 VASP VAT1 VEGFB VMA22 VPS13B VPS25 VPS26B VPS36 VPS37A VPS39 VPS41 VPS54 VPS72 VTN VWA5A WASHC4 WDR83OS WIPF2 WSB1 XIAP XRN1 YIF1A YIPF4 YPEL2 YTHDC1 YTHDF2 YTHDF3 ZBTB10 ZC3H15 ZC3HAV1 ZDHHC20 ZFAND1 ZFAND3 ZFP36L2 ZNF121 ZNF146 ZNF264 ZNF410 ZNF608 ZNF638 ZNF644 ZNF655 ZNF706 ZNRF2 ZRANB1 ZRANB2 ZSWIM8
